Paper: PMC7131892 (part 24 of 222)
Gene lists read by software from the paper's tables and supplementary files (Rummagene). Names were converted to human gene symbols, whatever the organism studied; row order is not kept.

Column: NIHMS1554664-supplement-Sup_DataSet_5.xlsx-GO_BD-Unnamed_363
Caption: top of the list by performing an incremental enrichment analysis (Methods, see Supplementary Data 4–**5**)  Supplementary Data 5 Gene ontologies of brain disorder risk genes based on cMAGMA
Genes (6): FBP1, LGALS9, MYZAP, SND1, THEM5, ZHX3

Column: NIHMS1554664-supplement-Sup_DataSet_5.xlsx-GO_BD-Unnamed_364
Caption: top of the list by performing an incremental enrichment analysis (Methods, see Supplementary Data 4–**5**)  Supplementary Data 5 Gene ontologies of brain disorder risk genes based on cMAGMA
Genes (5): CTBP2, MRPL21, PGM2L1, ROR2, SPTAN1

Column: NIHMS1554664-supplement-Sup_DataSet_5.xlsx-GO_BD-Unnamed_365
Caption: top of the list by performing an incremental enrichment analysis (Methods, see Supplementary Data 4–**5**)  Supplementary Data 5 Gene ontologies of brain disorder risk genes based on cMAGMA
Genes (6): DDIT3, DYNLL2, INPPL1, OGDHL, PRELID1, RPS26

Column: NIHMS1554664-supplement-Sup_DataSet_5.xlsx-GO_BD-Unnamed_366
Caption: top of the list by performing an incremental enrichment analysis (Methods, see Supplementary Data 4–**5**)  Supplementary Data 5 Gene ontologies of brain disorder risk genes based on cMAGMA
Genes (6): BCO2, CRYL1, GPR183, MED16, MYH4, RPL23A

Column: NIHMS1554664-supplement-Sup_DataSet_5.xlsx-GO_BD-Unnamed_367
Caption: top of the list by performing an incremental enrichment analysis (Methods, see Supplementary Data 4–**5**)  Supplementary Data 5 Gene ontologies of brain disorder risk genes based on cMAGMA
Genes (6): ATAD3A, CTNND1, DRAP1, FASN, MYO15B, NUDT5

Column: NIHMS1554664-supplement-Sup_DataSet_5.xlsx-GO_BD-Unnamed_368
Caption: top of the list by performing an incremental enrichment analysis (Methods, see Supplementary Data 4–**5**)  Supplementary Data 5 Gene ontologies of brain disorder risk genes based on cMAGMA
Genes (5): GIGYF2, NR2F1, ONECUT1, OTOGL, OXCT2

Column: NIHMS1554664-supplement-Sup_DataSet_5.xlsx-GO_BD-Unnamed_369
Caption: top of the list by performing an incremental enrichment analysis (Methods, see Supplementary Data 4–**5**)  Supplementary Data 5 Gene ontologies of brain disorder risk genes based on cMAGMA
Genes (5): FOS, MRPL53, RUVBL1, S1PR3, SERPINA12

Column: NIHMS1554664-supplement-Sup_DataSet_5.xlsx-GO_BD-Unnamed_370
Caption: top of the list by performing an incremental enrichment analysis (Methods, see Supplementary Data 4–**5**)  Supplementary Data 5 Gene ontologies of brain disorder risk genes based on cMAGMA
Genes (5): BASP1, EMP2, FSHR, GLB1L3, SDHAF1

Column: NIHMS1554664-supplement-Sup_DataSet_5.xlsx-GO_BD-Unnamed_371
Caption: top of the list by performing an incremental enrichment analysis (Methods, see Supplementary Data 4–**5**)  Supplementary Data 5 Gene ontologies of brain disorder risk genes based on cMAGMA
Genes (5): COX11, NT5M, OSCAR, SOX11, TSPAN4

Column: NIHMS1554664-supplement-Sup_DataSet_5.xlsx-GO_BD-Unnamed_372
Caption: top of the list by performing an incremental enrichment analysis (Methods, see Supplementary Data 4–**5**)  Supplementary Data 5 Gene ontologies of brain disorder risk genes based on cMAGMA
Genes (5): ARL2, CYB5A, JAGN1, PAWR, PPME1

Column: NIHMS1554664-supplement-Sup_DataSet_5.xlsx-GO_BD-Unnamed_373
Caption: top of the list by performing an incremental enrichment analysis (Methods, see Supplementary Data 4–**5**)  Supplementary Data 5 Gene ontologies of brain disorder risk genes based on cMAGMA
Genes (5): MOGAT2, NR2C2, SOCS5, TENM3, VDAC1

Column: NIHMS1554664-supplement-Sup_DataSet_5.xlsx-GO_BD-Unnamed_374
Caption: top of the list by performing an incremental enrichment analysis (Methods, see Supplementary Data 4–**5**)  Supplementary Data 5 Gene ontologies of brain disorder risk genes based on cMAGMA
Genes (5): IDH3A, JUNB, NDUFS3, OLIG3, PI4KA

Column: NIHMS1554664-supplement-Sup_DataSet_5.xlsx-GO_BD-Unnamed_375
Caption: top of the list by performing an incremental enrichment analysis (Methods, see Supplementary Data 4–**5**)  Supplementary Data 5 Gene ontologies of brain disorder risk genes based on cMAGMA
Genes (5): CHD7, LDHC, NAXD, TBL1XR1, TWF2

Column: NIHMS1554664-supplement-Sup_DataSet_5.xlsx-GO_BD-Unnamed_376
Caption: top of the list by performing an incremental enrichment analysis (Methods, see Supplementary Data 4–**5**)  Supplementary Data 5 Gene ontologies of brain disorder risk genes based on cMAGMA
Genes (5): JUN, LDHAL6A, LYN, LYRM4, PTGER4

Column: NIHMS1554664-supplement-Sup_DataSet_5.xlsx-GO_BD-Unnamed_377
Caption: top of the list by performing an incremental enrichment analysis (Methods, see Supplementary Data 4–**5**)  Supplementary Data 5 Gene ontologies of brain disorder risk genes based on cMAGMA
Genes (5): EEF1G, FASTKD5, PIK3CD, SOX12, UGT1A6

Column: NIHMS1554664-supplement-Sup_DataSet_5.xlsx-GO_BD-Unnamed_378
Caption: top of the list by performing an incremental enrichment analysis (Methods, see Supplementary Data 4–**5**)  Supplementary Data 5 Gene ontologies of brain disorder risk genes based on cMAGMA
Genes (5): BCL2, IGF2, ITGB3, PAM16, ZNF366

Column: NIHMS1554664-supplement-Sup_DataSet_5.xlsx-GO_BD-Unnamed_380
Caption: top of the list by performing an incremental enrichment analysis (Methods, see Supplementary Data 4–**5**)  Supplementary Data 5 Gene ontologies of brain disorder risk genes based on cMAGMA
Genes (5): AKR1B15, LALBA, MALT1, MSC, S1PR2

Column: NIHMS1554664-supplement-Sup_DataSet_5.xlsx-GO_MDD-intersection
Caption: top of the list by performing an incremental enrichment analysis (Methods, see Supplementary Data 4–**5**)  Supplementary Data 5 Gene ontologies of brain disorder risk genes based on cMAGMA
Genes (176): ABCC2, ADGRA2, AKAP8L, AKR1B1, ALOX5, ALS2, ANK1, ANKIB1, AOC1, ARID4B, ASIC2, ASPM, ATP1A2, ATP1B3, ATP2B1, BAD, BAIAP2L1, BAZ1B, BCHE, BCL6, BUD31, CACNA1S, CACNG3, CALCR, CAMKK2, CD38, CD4, CD40, CD74, CDC27, CELF2, CELSR3, CFH, CFLAR, CFTR, CHMP3, CHPF2, CPS1, CPSF1, CREBBP, CST4, CTNNA1, CTTNBP2, CX3CL1, CYP51A1, CYTH3, DCN, DDX11, DHX33, DNAJC11, DNAJC2, DPEP1, DYNC1I2, EIF5, ELOVL5, ESR1, ETV1, EXOC5, FCF1, FGF10, FGFR2, FGR, FKBP4, FUT8, FYN, GABRA1, GALNT18, GCLC, GNA15, GOPC, GSTO2, GUCY1B1, HOMER3, HSD17B6, HSPA5, HYAL2, INPP5A, ITIH4, KCNQ1, KDM1A, KIF2A, KIF5A, KMT2A, KMT2E, KRIT1, LARS2, LASP1, MAD1L1, MAN2B2, MAP3K13, MAPK8IP2, MED24, MEF2C, MICALL1, MKS1, MRPL43, MYBPC2, NCAPD2, NCKAP1, NDUFAF7, NFYA, NOX3, NOX4, NR1H3, NR1H4, PACSIN2, PAF1, PAFAH1B1, PARP3, PAX6, PGLYRP1, PGM3, PIK3CB, PIK3CG, PKD1, PKP2, PLTP, PLXND1, POLR1A, POMT2, PPARGC1A, PPP2R5A, PRKAR2B, PRKCQ, PRORP, PRSS3, PSEN1, PSMC6, PTBP1, PTGES3, PTPRN, PUM2, RAB18, RAB27B, RANBP9, RARB, RECQL, RHOA, RNF216, RNF4, ROS1, RPS5, SALL1, SAMD4A, SEMA3F, SIRT1, SLC11A1, SLC25A17, SLC4A1, SLC7A2, SNAI2, SOX8, SPAG9, SPI1, SPRY2, ST8SIA1, SYT1, SYT7, TAC1, TAOK3, TAS2R8, TFAP2B, TNFRSF1B, TTC19, UPF1, UPP2, USP2, VAMP3, VIM, VPS41, VRK2, WDR1, XYLB, ZDHHC8, ZMYND10, ZMYND8

Column: NIHMS1554664-supplement-Sup_DataSet_5.xlsx-GO_MDD-Unnamed_10
Caption: top of the list by performing an incremental enrichment analysis (Methods, see Supplementary Data 4–**5**)  Supplementary Data 5 Gene ontologies of brain disorder risk genes based on cMAGMA
Genes (235): ABCB5, ABCC2, ACTR1B, ADIPOR2, AFF4, AGK, AKAP8L, AKR1A1, ALOX5, ANK1, ANLN, ARG2, ARID4B, ASIC2, ATP1A2, ATP5F1B, B3GAT1, B4GALT6, BAD, BAX, BAZ2A, BCAR1, BCL6, BID, CACNA1G, CACNG2, CAD, CALCOCO1, CASR, CCL26, CCNK, CD40, CD74, CDC27, CDH10, CDH13, CDH3, CELSR1, CENPQ, CFLAR, CFTR, CHFR, CHMP3, CHPF2, CNGB1, COL11A1, COPZ2, CPS1, CREB1, CREBBP, CTDP1, CTNNA2, CUBN, CUL3, CX3CL1, CYLD, CYP27B1, CYTH3, DDX11, DENND1A, DERA, DGCR8, DKK3, DLST, DNAH9, DRD2, DUS4L, DUSP6, DVL2, DYNLL1, E2F2, EDEM2, EFNB3, EGR2, EHD2, EHD3, EIF2AK2, EIF4B, EIF4G1, ELOA, EP300, EPHA3, EPHB2, ERCC1, ESR1, ETV1, EXOSC7, EXTL3, FAF2, FAR2, FGF4, FKBP6, FNIP2, FOXP1, FSCN1, FYN, GAB2, GABRA1, GALNT2, GATA3, GBA2, GLS, GNAI2, GNAI3, GNAT1, GSK3B, GSTP1, HDAC4, HDAC9, HOMER3, HPX, HSCB, HSPA5, HSPB6, HSPH1, IBSP, ITGAL, ITIH1, ITPK1, JAG1, KCNK2, KCNQ1, KDM1A, KDM2B, KDM5A, KLC1, KMT2A, LAMC3, LAT2, LHX2, LRP4, MAPK8IP2, MARK3, MARK4, MCOLN3, MED24, MEF2C, MGAT4A, MLXIPL, MRPL22, MT3, MTHFD1, MYH13, MYLK, MYOM1, MYOM2, NEURL1, NME1-NME2, NOTCH3, NOX4, NR1H3, NRP2, NRXN2, NUP133, OSBPL3, PACRG, PACSIN2, PAFAH1B1, PAX6, PCM1, PGLYRP1, PGM3, PHF20, PHLDB1, POLDIP2, POR, POU4F3, PPP1R16B, PPP2R2C, PRDM1, PRMT5, PROM1, PSD, PSEN1, PSEN2, PSMC1, PTBP1, RASGRF1, RBFOX1, RFC1, RHOA, RORA, ROS1, RPP40, RTN4R, SAMD4A, SARM1, SARS1, SCIN, SCT, SENP6, SIRT1, SIRT4, SLC1A3, SLC24A1, SLC35D1, SLC4A1, SMG6, SNAPC1, SNX16, SPATA7, SPRY2, SREBF1, SRI, STMN1, STMN4, SYNDIG1, SYNE2, SYT1, SYT13, SYT7, TAC1, TAOK3, TAS2R10, TFAP2B, TIPIN, TOMM22, TRIM32, TXK, TYMP, TYRO3, UBR2, UFD1, UPF1, UQCRC1, USP36, VAMP3, VPS35, VPS41, VPS50, VRK2, XPO1, YBX3, ZC3H3, ZMYND11

Column: NIHMS1554664-supplement-Sup_DataSet_5.xlsx-GO_MDD-Unnamed_11
Caption: top of the list by performing an incremental enrichment analysis (Methods, see Supplementary Data 4–**5**)  Supplementary Data 5 Gene ontologies of brain disorder risk genes based on cMAGMA
Genes (269): AARS1, ABCB6, ABCC2, ACACB, ACVR1B, ADD1, ADRB1, AFG1L, AGK, AGPS, AHSA1, AKAP8, AKR1A1, ALDH5A1, ALOX5, ANK1, ANKZF1, AOC1, ARFGEF1, ARHGAP33, ARHGAP44, ARID1B, ASCC3, ASL, ASTN2, ATP1A3, ATP2B1, B3GAT2, BAZ2A, BBS2, BCL6, BID, BSN, BTBD7, C8B, CACNA1G, CACNA1S, CACNA2D2, CACNG2, CAD, CALM3, CASR, CBL, CCND1, CCNT2, CD74, CDH9, CELF4, CENPK, CHMP2A, CHRM3, CIRBP, CLDN11, CPS1, CPSF6, CREB1, CSF3, CSNK2A2, CTNNA1, CTNNA2, CUL1, CUL3, CYLD, CYP1A1, CYP51A1, DDHD2, DDX11, DGCR8, DICER1, DIMT1, DIS3L, DNAJC11, DNMT3B, DRD2, DSG2, DSP, DTNBP1, DVL2, EDEM2, EGR2, EIF4B, ELOVL1, EPHB2, ERP44, ESR1, ESYT2, EYA1, FARP2, FBXL3, FCSK, FERRY3, FGF10, FGF4, FGF8, FKBP7, FOXP1, FOXP2, GABRA1, GAL3ST1, GALNT13, GATB, GCLM, GIPR, GNA15, GNAI2, GNAO1, GOPC, GOSR2, GRIK5, GSK3B, HACD3, HARS2, HDAC4, HEXB, HNRNPC, HOMER3, HSPA5, HYAL2, ICA1, IGF1, IPO11, ISYNA1, ITGA2B, JADE2, JAG1, KDM7A, KHSRP, KIF16B, KIF1B, KLC1, KPNA3, LAMB2, LZTS2, MAN1A1, MAN2B2, MAP3K13, MAP3K7, MARK3, MBD2, MED1, MED24, MEF2C, MGST2, MNAT1, MPL, MPO, MRE11, MRI1, MRPL28, MTA3, MTR, MYH13, MYO3A, MYOM2, NCAM1, NCAPG2, NCAPH2, NDUFAB1, NEK4, NOP58, NOTCH3, NOX4, NR1H3, NR1H4, NR3C1, NRDC, NRG1, NRXN1, NSF, NSUN2, NUCKS1, OSBPL3, P2RX7, PABPC1, PAFAH1B1, PAX6, PHF20, PHLDB1, PHLPP1, PICK1, PIGU, PIK3CB, PKD1, PKD2L1, PLTP, PLXND1, POU2F2, POU4F3, PPP1R16B, PPP2R5A, PRDM14, PRKAR1A, PSEN1, PSMD3, PSME4, PTGES3, PTPRC, RAB3A, RABAC1, RAD51, RANBP9, RAPGEF3, RAPSN, REST, RHOA, RNF216, RNF4, RORA, RPL18, RRM2B, SALL1, SCN4A, SEMA3A, SEMA3C, SERINC1, SFRP1, SIRT1, SLC12A2, SLC17A7, SLC30A9, SLC4A11, SNAP23, SNAP91, SNW1, SPART, SPAST, SPI1, SRF, SRI, SRRT, STRA6, STX4, SUFU, SUPT16H, SYNE2, SYT7, TAB2, TAC1, TAS2R7, TAS2R8, TENM2, TFAP2A, TFAP2B, TFAP2D, THRAP3, TIPIN, TP53BP1, TPR, TRIM32, TSG101, TUSC2, TYMP, TYR, UBR2, UGT2A3, UPP2, USH2A, VAMP3, VCL, WAPL, WBP11, WDR1, WHRN, WIPI1, WWTR1, XRCC1, YTHDC2, ZC3H14, ZDHHC5

Column: NIHMS1554664-supplement-Sup_DataSet_5.xlsx-GO_MDD-Unnamed_12
Caption: top of the list by performing an incremental enrichment analysis (Methods, see Supplementary Data 4–**5**)  Supplementary Data 5 Gene ontologies of brain disorder risk genes based on cMAGMA
Genes (272): A4GALT, AARS1, ABCC2, ACAT1, ADA2, AKAP11, AKR1A1, AKT3, ALMS1, ANK1, ANKRD27, ANKS1B, ANXA1, AP3B1, ARB2A, ARFGEF2, ARID1B, ARPC3, ASB4, ASS1, ATG5, ATP1A2, BAIAP3, BID, BIRC5, BTAF1, C6, CABP1, CACNA2D2, CACNB1, CACNG3, CAD, CALB1, CAMK2N2, CASR, CBLN1, CC2D2A, CCAR1, CCND1, CD38, CD40, CD74, CDC5L, CEACAM5, CELF1, CFLAR, CHMP2A, CHSY1, CNTN5, COL11A1, COX5B, CPEB3, CPSF1, CROCC, CSF3, CTDP1, CTNNA1, CUL7, CX3CL1, CYBA, CYLD, CYP27B1, CYTH4, DAPK2, DARS2, DDX11, DDX6, DKKL1, DNAJB9, DNAJC11, DNAJC2, DNM1L, DPYSL2, DRD4, DVL1, DVL2, EDC4, EIF2AK2, EIF4B, EIF4G1, ENO1, EP300, EPB41L2, EPHA4, EPHB2, ERI1, ERP44, ESR1, ETV1, FARSB, FEN1, FGF8, FGFR1, FKBP1A, FKBP6, FLRT1, FOXN3, FOXP2, FREM1, GALNT14, GANAB, GLI2, GLRX2, GLS, GNAS, GNB1, GOPC, GPM6A, GRAP2, GRIA2, GRM5, GSDMD, GSK3B, GSTP1, GSTZ1, HACE1, HDAC4, HERC1, HIF1A, HILPDA, HOXD9, HSPA5, HSPB6, HSPH1, HYAL1, HYAL2, ID2, IGF1, IGF2BP2, ING3, INPP4B, INPP5A, ISL1, JAG1, KCNQ1, KDM2B, KDM4A, KIF15, KIF16B, KIF1B, KIF2A, KIF3B, KLHL20, KMT2A, KPNA1, MANEA, MAP2K7, MAP3K12, MAP4K4, MAPK1, MAPK8IP2, MCAM, MDFI, MEF2C, METTL1, MFN1, MKKS, MKS1, MRPL4, MT3, MTRR, MVP, MYLK, MYO3A, MYOC, NIBAN2, NOP58, NOS1, NOX4, NR1H3, NR1H4, NR4A1, NRCAM, NRXN1, NSF, NTRK2, NUFIP1, NUP50, OTX1, OTX2, P2RX7, PABPC1L, PALS2, PAX6, PDK4, PHACTR3, PHF23, PHLPP1, PIK3CB, PLA2G3, POGZ, POLD3, POLQ, POLR1A, PON1, POU2F2, PPIE, PRG3, PRKCH, PRKCQ, PSEN1, PSMD11, PTCH1, RABGAP1, RAMP3, RAPGEF2, RAPGEF4, RAPSN, RARB, RASGRF1, RCOR1, REST, RGS10, RHOA, RNF125, RORA, ROS1, RPL31, RPS20, RPS6KA5, RRN3, RTN4, SEMA5B, SHANK2, SIRT1, SLC12A1, SLC25A26, SLC9A1, SLIT2, SMARCD3, SNAI2, SORD, SOX6, SPAST, SPRY2, SPTBN1, SREBF1, STAT1, STK24, STRA6, STXBP2, SUFU, SYNE2, SYT1, TAOK3, TARBP2, TAS2R10, TAS2R9, TBXAS1, TFAP2A, TFAP2B, THOC5, TINF2, TP63, TRIM28, TXK, TYMP, U2AF2, UBIAD1, UBR2, UGP2, UGT1A6, VCL, WHRN, WWTR1, XYLT1, YBX3, ZAP70, ZDHHC24, ZDHHC8, ZNF207, ZNF639

Column: NIHMS1554664-supplement-Sup_DataSet_5.xlsx-GO_MDD-Unnamed_13
Caption: top of the list by performing an incremental enrichment analysis (Methods, see Supplementary Data 4–**5**)  Supplementary Data 5 Gene ontologies of brain disorder risk genes based on cMAGMA
Genes (280): ABCC8, ABHD10, ACOD1, ACOT7, ACSM3, ACTB, ADA2, ADARB1, AGPAT4, AIMP2, AKAP9, AKT3, APOBEC1, ARB2A, ARID1B, ASB4, ATP1A3, ATP5F1B, ATP5MG, ATXN1, AXIN1, B4GALT1, BAG5, BAZ2A, BCL11B, BCL6, BID, BPNT2, BSN, CACNA1S, CACNG2, CAD, CALB1, CASP8, CBY1, CC2D2A, CCDC88C, CD4, CD40, CDC45, CDH3, CDK6, CENPW, CHGA, CHMP3, CHRNA3, CLCN3, CLP1, CLTCL1, CLYBL, CPEB3, CRB1, CSDE1, CTDP1, CTTNBP2, CUL1, CUL3, CXCL2, CYTH2, DCLK1, DHODH, DNAJB2, DNAJC2, DNM2, DNMT3L, DOP1A, DPYSL3, DSP, EDEM2, EIF2AK1, EIF2AK4, EIF2B3, EIF3D, ELP1, EP300, EPB41L1, EPHA3, EPHA4, EPHA7, EPHA8, ERLIN1, ESR1, EYA2, FAH, FAR2, FCN1, FGF8, FGFBP3, FKBP1A, FKBP7, FLT3LG, FOXO3, FOXP1, FYN, GALNT2, GALNTL6, GDAP1L1, GEMIN5, GHR, GLS2, GMPPB, GNA11, GNAQ, GOPC, GRM5, GSK3B, GSTM1, HCN2, HERC1, HEYL, HGF, HOXD10, HOXD13, HRH3, HSPA5, HTR1B, HYAL2, ICAM1, ID2, IGF2BP2, IL6, ITIH3, JMJD6, JOSD1, JPH4, KAT6A, KCNQ1, KDM1A, KDM2B, KIF17, KLB, LARGE1, LRP4, MAG, MAGI2, MAN1A1, MAN2A2, MAP3K6, MAP4K1, MAPK3, MARK3, MATR3, MED24, MEF2C, MEOX2, MICALL1, MMP9, MNAT1, MRI1, MRPL32, MTAP, MUL1, MXI1, MYBPC2, MYLK, MYOM2, NAV2, NCAPG2, NCAPH, NCF1, NEK6, NFATC4, NFYC, NOP53, NOS1, NR1H3, NR1H4, NRP1, NRXN1, NSFL1C, NUDCD3, NUP50, OPRM1, OTOA, OTX2, OXCT1, PALM, PARP3, PAX5, PCDH17, PCID2, PCM1, PEX16, PIAS1, PIH1D1, PKD1, PKD2, PKM, PLA2G10, PLCH1, POLD1, POLR2B, POU2F2, POU4F3, PPID, PPP1R12A, PPP2R3C, PRKAR2A, PRKAR2B, PRKCD, PRKCH, PRKCZ, PRRX1, PSEN1, PSEN2, PSMA4, PSMD14, PSME4, PTGER3, PTK7, PTPN21, RAD51, RAPGEF2, RAPSN, RARB, RB1CC1, RBM24, RBM4B, RHOA, RHOU, RIF1, RNF19A, RPL6, RPP40, RPS6KA5, SCAI, SCN1B, SDCCAG8, SELENON, SHISA9, SIRT1, SIRT4, SLC11A1, SLC12A2, SLC1A3, SLC25A32, SLC30A9, SLC4A4, SLC4A7, SLC4A9, SLC9A1, SLIT2, SNAI1, SNPH, SNW1, SNX6, SPAG4, SPAG9, SPAST, SPI1, SPRY2, SPTBN2, SREBF1, SRF, STX1A, STYK1, SULT1B1, SYT1, SYT11, TAF1L, TAS2R50, TAS2R7, TGM1, THRA, TOMM20, TRIM28, TRIM5, TRMT2A, TSC2, UBA6, VAMP2, VIM, WAC, WAPL, WASHC2A, WDPCP, WDR37, ZBTB1, ZDHHC21, ZW10

Column: NIHMS1554664-supplement-Sup_DataSet_5.xlsx-GO_MDD-Unnamed_14
Caption: top of the list by performing an incremental enrichment analysis (Methods, see Supplementary Data 4–**5**)  Supplementary Data 5 Gene ontologies of brain disorder risk genes based on cMAGMA
Genes (267): AARS1, ABCC8, ACE, ACIN1, ADARB1, AKAP5, AKT3, APC2, ARG2, ARHGEF7, ART4, ASTN2, ATP1A2, ATP1B2, ATP2B4, AVP, B4GALNT1, BPI, BRCA1, BRMS1L, CACNG2, CACNG7, CARS1, CASR, CD320, CD40, CD74, CD84, CDC25B, CDC6, CDK5, CELF4, CHRM1, CHRNA3, CLCN6, CLRN1, CLTCL1, CNOT12, CORO1A, CREB3L3, CSF3, CTNNA2, CTSF, CUL1, CUL3, CUL7, CYP27B1, DERA, DNAH5, DNMT3B, DRD2, DSC2, DTD1, DUSP1, EEF1E1, EFHC1, EFNB3, EHD3, EIF4EBP3, EIF4G3, ELL, ELOVL1, EMX1, EP300, EPHA3, EPHB2, EPS15, EYA2, EZH2, FAR2, FGF10, FGF8, FH, FKBP1A, FOXC1, FOXP1, FOXP2, FRS3, GABRA1, GALNT9, GBF1, GCN1, GMPR2, GNAT1, GPC1, GRIN2A, GSK3B, GSTM5, HDAC4, HNF1A, HYAL3, HYAL4, IBTK, ICAM1, IGSF9B, IL1B, ITGB1, JADE1, JADE2, JAG1, KAT2B, KCNG1, KCNJ2, KDM3A, KDM5A, KDM5B, KIF18A, KIFAP3, KLHL22, LGSN, LHX2, LMX1B, LRP1, LRP4, LRP6, LRRTM2, MAN1A2, MAN2A1, MAP2K1, MAP2K6, MAPKAPK5, MCM2, MDFIC, MED25, MEF2C, METTL21A, MIEF1, MLXIPL, MMACHC, MRPL27, MTAP, MYO16, MYOM1, MYOT, NAB1, NBN, NCOA1, NEIL2, NENF, NKX2-2, NOS2, NOS3, NPC1L1, NPHP3, NR1D1, NR1H3, NR1H4, NR3C1, NRDC, NRF1, NRG1, NRXN1, NTN4, NTRK3, P2RX3, PABPC1, PALS1, PCBP4, PDK2, PDPR, PDSS1, PGR, PHLPP2, PICALM, PIK3CG, PITPNM1, PKIB, PKP2, PLCG1, PLEKHA8, PLOD3, PML, POLR2B, POU3F3, POU4F3, PPARG, PPARGC1A, PPIL2, PPP1R16B, PPP2R3C, PRDM14, PRKAR1A, PRKAR2B, PRKCD, PRKCQ, PROX1, PROX2, PSEN1, PSMC2, PSMC6, PTK2B, PTPN18, PYCR2, PYGL, RAB18, RAB3B, RANBP1, RAPGEF2, RBM24, RBM4, RELB, REST, RHOA, RNF31, RNF4, RP1, RPGRIP1, RPL19, RRN3, RTRAF, SCAMP1, SCD, SDCCAG8, SESN1, SIRT1, SLC12A1, SLC37A4, SLC41A1, SLC4A11, SLITRK3, SPART, SPAST, SPI1, SPTBN2, SSX2IP, STMN4, STUB1, STXBP3, SYNDIG1, SYNE2, TAOK2, TARBP2, TAS2R13, TAS2R9, TBPL1, TBXAS1, TCERG1, TCF7, TENT4B, TGFB2, THRA, TNRC6C, TOMM34, TOMM5, TP63, TRIM28, TRIO, TRMT10C, TRPM3, TRPV4, TXK, UBR5, UGT1A6, UGT2A3, UMPS, UNCX, UQCC3, VAMP4, VDR, WAC, WHRN, XBP1, YTHDC2, ZAP70, ZBTB1, ZIC2, ZMPSTE24

Column: NIHMS1554664-supplement-Sup_DataSet_5.xlsx-GO_MDD-Unnamed_15
Caption: top of the list by performing an incremental enrichment analysis (Methods, see Supplementary Data 4–**5**)  Supplementary Data 5 Gene ontologies of brain disorder risk genes based on cMAGMA
Genes (265): AACS, ABI2, ACHE, ACTA1, ACTN1, ACTN2, ACTR5, ACVR2A, ACVRL1, ADORA2A, ADRB1, ADRB2, AGPAT4, AHR, AKAP8, ALDH6A1, ANGPT2, AP3B1, ARG1, ATP1A2, ATP6V0A1, BCL11B, BMF, BMP2, BZW1, CACNA2D2, CACTIN, CAD, CALCA, CAMK2A, CAMKK2, CAPG, CASQ2, CBL, CBLIF, CCL22, CD40, CDK5R1, CECR2, CELF1, CIRBP, CNGB1, COMT, CORO1A, CPSF4, CPSF7, CREB1, CRK, CRYAB, CSF3, CSGALNACT1, CTNNA1, CUL1, CX3CL1, CYTH1, DAZAP1, DBNL, DCXR, DDHD1, DDX20, DGKI, DGUOK, DHODH, DMPK, DNAI1, DNAJB1, DNM1L, DPEP1, DRD2, DRD3, EEF2K, EHD2, EIF2AK1, EIF3I, ELAC2, ELP4, EP300, ERBB4, ESD, ESR1, EZH2, FCGR2B, FGF18, FGF8, FGFR1, FKBP14, FLRT1, FOXJ2, FOXO3, FOXP1, FSTL4, FUS, FUT8, GABRA1, GABRG2, GALNT17, GHSR, GLYATL1, GMNN, GNA11, GNAI2, GNAO1, GSTT2B, HARS2, HDAC4, HNRNPC, HPS4, HSPA5, HYAL1, HYAL2, IL2, ISOC1, ITPKB, JADE2, JAG1, KAT6A, KCNQ1, KDM2B, KIF16B, KIF18A, KIF2A, KMT2A, KPTN, LATS1, LBP, LGSN, LILRB2, LMBRD1, MACROH2A2, MAP3K11, MARK1, MBD3, MCM6, MDH2, MED1, MEF2C, MFHAS1, MMACHC, MMP9, MRPL51, MTA3, MTRFR, MYO15A, MYO3A, NCF1, NDUFS1, NDUFS3, NECAB2, NEFH, NEGR1, NFKB2, NOP58, NOS1, NOX4, NRG1, NSFL1C, NTRK2, OPRK1, OSBPL5, PAX6, PCLO, PDCD5, PDIA5, PDK2, PGLYRP3, PHF21B, PIK3CG, PLA2R1, PLCB2, PLXNA4, POLB, POU2F1, PPARG, PPP1R12A, PPP1R13B, PPP1R16B, PPP2R2C, PPP2R5A, PRKACA, PRKCA, PRKCH, PSEN1, PSMC1, PSMC3, PTPRD, PUM2, QARS1, RAB11A, RAB4A, RAD18, RANBP1, RANGAP1, RAPGEF2, RB1CC1, RBPJ, RBX1, RECQL5, REEP2, REST, RFC5, RFX4, RGS17, RNF14, RNF4, RP1, RPS13, RSRC1, RTN4R, RYR2, SALL1, SCAP, SCARF1, SCN1B, SCP2, SCTR, SDK2, SEMA5A, SEMA6D, SENP6, SERPINE1, SFRP1, SIRT1, SIRT4, SLC17A7, SLC6A2, SLIT1, SMARCE1, SNCA, SNW1, SNX16, SPAST, SPOCK2, SRSF6, ST8SIA4, ST8SIA6, STAT1, STRA6, STX17, STXBP1, STXBP2, SUFU, SYMPK, SYT4, TAL1, TAS2R40, TBPL1, TECR, TENT4B, TGFB2, TIA1, TIPIN, TLR4, TMOD3, TNFRSF1B, TNKS2, TOMM20L, TPR, TRAF4, TRIM8, TRPV4, UFD1, UGT1A9, WHRN, WNT5A, ZFYVE28

Column: NIHMS1554664-supplement-Sup_DataSet_5.xlsx-GO_MDD-Unnamed_16
Caption: top of the list by performing an incremental enrichment analysis (Methods, see Supplementary Data 4–**5**)  Supplementary Data 5 Gene ontologies of brain disorder risk genes based on cMAGMA
Genes (259): AASS, ABI2, ABL1, ACTR6, ADAM8, ADCYAP1R1, ADORA2A, AGAP2, AGO1, AKAP5, ALKBH5, AMPD2, AP1B1, APBB1, APP, ARFGEF3, ASL, ATP2B4, ATP5F1B, ATP6V1H, ATXN7L3, B3GALT2, B3GAT1, B3GAT3, BAIAP2L1, BAIAP3, BAZ2A, BCHE, BCL6, BCLAF1, BSN, CACNA1A, CALB1, CALCRL, CALM3, CAPN3, CATSPERG, CCL17, CDC73, CDHR2, CDK5R1, CDKL1, CELF4, CHFR, CHMP4B, CHRM4, CHRNA3, CIT, CNOT12, COL11A1, CPPED1, CST3, CTNNA1, CTNNA2, CUL1, CYP46A1, DARS1, DAZL, DLGAP5, DPYSL2, DRD2, DYNC1I2, DYNC2I1, EDEM3, EFNB2, EGR1, EIF4G1, ELAVL2, EML1, EPHB2, ERH, EXOSC8, EXT1, FBXO4, FGF10, FGF19, FGF8, FKBP14, FOXF2, FOXH1, GNA13, GNAI2, GOLGA3, GPC6, GPX1, GRAP2, GRM5, GSTM1, HBEGF, HDAC4, HEXB, HEYL, HNF4A, HOMER2, HOXD10, HSPA2, HSPA5, HTR1E, ID2, IDI1, IGF1, IL15, IL4R, IL7, INKA1, ITGA8, ITPKB, JAKMIP1, JKAMP, KAT8, KCNA5, KCNH2, KCNJ5, KCNQ1, KDR, KHSRP, KIF16B, KPNB1, LHCGR, LLGL1, LMO3, MAP2K6, MAP3K5, MAP3K7, MAP4, MAPKAP1, MEF2C, MERTK, MGST3, MIEF1, MMAB, MMP24, MON1B, MRPL18, MTIF2, MYBPC3, MYOC, NAGS, NCAPG, NCOA1, NEK2, NEURL1, NFKB2, NME3, NOS1, NOX4, NPRL2, NPY, NR1H3, NR4A3, NRCAM, NRG1, NTN4, PAQR5, PCID2, PCSK5, PDCD5, PDSS2, PEX11A, PFAS, PHF20, PIBF1, PICALM, PKD2, PKIA, PLCB2, POPDC1, POT1, PPARG, PPID, PPIF, PRKACA, PRKCD, PRKCE, PRKN, PROX1, PSAT1, PSMA6, PSMC6, PSMD2, PSRC1, PTGS2, PTPN23, PTPRC, PTPRS, RANBP1, RANGRF, RAPGEF2, RBM4, RBM7, RC3H2, RCOR1, RECQL5, RHOA, RNF4, ROBO2, RP1, RTN4, SACK1D, SCFD1, SIRT1, SIRT4, SLC1A1, SLC1A6, SLC25A1, SLC25A42, SLC26A7, SLC4A4, SLC9A1, SMARCB1, SMARCE1, SMO, SMOC2, SNX1, SNX8, SORBS1, SOX5, SPAG9, SPI1, SPTBN1, SREBF1, SRI, STIP1, STMN2, STXBP1, SUDS3, SUFU, SUN2, SYNE2, TAL1, TAS2R46, TBP, TENM2, TGFB1, THUMPD1, THUMPD3, TIMELESS, TLR4, TNFRSF12A, TNFRSF1A, TOMM6, TONSL, TP63, TRIM28, TRPS1, TTF2, TXK, UBR2, UCK1, UGT1A8, URI1, VAMP1, VAMP2, WHRN, XRCC5, ZIC2, ZMYND8, ZNF304, ZNF335

Column: NIHMS1554664-supplement-Sup_DataSet_5.xlsx-GO_MDD-Unnamed_17
Caption: top of the list by performing an incremental enrichment analysis (Methods, see Supplementary Data 4–**5**)  Supplementary Data 5 Gene ontologies of brain disorder risk genes based on cMAGMA
Genes (247): AARS1, ABCC3, ACHE, ACSBG1, ACTB, ACTN1, ACTN2, ACTR5, AGO1, AHR, AIFM2, AIP, ALKBH1, AMPD1, APP, ARF1, ARFRP1, ARHGEF10, ARHGEF5, ASIC2, ASPM, ASS1, AVP, B3GALT1, BAIAP2, BBC3, BCO1, BDNF, BTRC, CA11, CABP1, CACNA1I, CALB1, CAMKK2, CAPRIN2, CD40, CD44, CDH13, CDK5, CDS2, CELSR1, CEMIP, CHFR, CHORDC1, CHRM2, CHRNA4, CHRNB1, CKB, CLCN3, CNTFR, CPB2, CPEB3, CPLX2, CRY1, CSE1L, CSF3, CXADR, CYLD, DCLK3, DDX1, DHRS9, DNAJB2, DNM1L, DRD3, DSE, DSP, EFNA5, EIF2AK1, EIF2AK2, ELL2, EP300, EPHA4, ESR2, EXOSC9, EXT2, FAF1, FARSB, FGF4, FGF9, FHL2, FMNL2, FOXA1, FOXO3, FOXP1, FTCD, FYN, GIPC1, GLTP, GNAI1, GPM6A, GRIN2D, GSDMD, GSK3B, GSTM5, GSTO1, GTF3C1, HDAC4, HEYL, HIF1A, HMMR, HPN, HSP90AA1, HSPB1, HTATIP2, HYAL1, IL33, IMPA2, INHBA, IQSEC3, JAM3, JPH2, KAT2A, KAT6A, KCNH2, KCNJ2, KIF11, KIF1B, KIF3A, KLHL20, KLHL22, KNG1, KPNA5, KPNA6, LAMB2, LARS2, LAT2, LDLR, LHX2, LIMA1, LIPA, LMAN1, LRP4, LSAMP, MAGI3, MAN1C1, MAP2K1, MAPK1, MBD2, MCOLN3, MED1, MED17, MMP2, MMUT, MRPL2, MRPS27, MSMO1, MYCN, MYO3A, MYO9A, NCALD, NECAB2, NETO1, NFKB2, NLGN2, NME4, NOTCH1, NR3C1, NRG1, NRXN1, NT5C2, NUDT21, OXT, PCM1, PCSK9, PDCL2, PDE4D, PDLIM4, PFKP, PICK1, PIGR, PIK3CG, PINK1, PKIB, PLCL1, PLEKHJ1, POLR2F, POU4F3, PPARG, PPID, PPP2R5A, PRKAR1B, PRKCA, PROX1, PSMC1, PTBP2, PTK7, PTN, RAB11FIP3, RAB35, RAB3A, RAD51, RAD51C, RANBP1, RASGRP1, RASSF1, RHOA, RNF19A, RNF4, RNF8, ROBO2, ROCK1, RPGRIP1L, SEC24B, SEMA3A, SHOC2, SIRT1, SIRT2, SIRT5, SLC11A1, SLC22A8, SLC25A21, SLC27A5, SLC4A11, SLF2, SLITRK5, SNAI1, SNCAIP, SNCB, SRF, SRGN, SS18, STK24, STYXL1, TAS2R43, TAX1BP1, TBC1D23, TBXA2R, TENT4A, TFAP2B, THUMPD3, TNFRSF1A, TNRC6A, TRIM24, UBE2D3, UCK2, UGT1A10, UGT2B7, URI1, VPS11, VRK1, WAC, WDR33, ZAP70, ZBTB1, ZMIZ2, ZNF365, ZNF502

Column: NIHMS1554664-supplement-Sup_DataSet_5.xlsx-GO_MDD-Unnamed_18
Caption: top of the list by performing an incremental enrichment analysis (Methods, see Supplementary Data 4–**5**)  Supplementary Data 5 Gene ontologies of brain disorder risk genes based on cMAGMA
Genes (241): ABCC3, ADGRF5, AHNAK, AKAP8, AKT3, ANKS1B, ANXA1, AP3B1, APP, ARFGEF2, ARHGEF7, ARL3, ASIC3, ATP1B1, AXL, B3GAT2, BAZ2A, BBS2, BCL6, BHMT, BIN1, BIRC2, BMERB1, BNIP3L, BRD1, BTBD1, CACNA1A, CACNA2D1, CACNB1, CACNG2, CACNG7, CAMK2D, CBFB, CD40, CDC45, CDK5, CFHR2, CHFR, CHMP2A, CHMP4B, CHORDC1, CHRNA4, CLCN3, CNTNAP2, CPS1, CTNNA2, CTRC, CUL3, CYREN, DAG1, DARS2, DCLK3, DDAH1, DDX5, DHODH, DOCK4, DPYS, DYNC1I2, E2F2, EGR2, EIF3B, EIF4G1, ELL3, EML1, EP300, EPB41L4B, EPHA7, FANCD2, FARP1, FBH1, FGF3, FGFR1, FKBP6, FOXF1, FOXP1, GBF1, GCDH, GCN1, GFAP, GHR, GIPR, GNAT1, GNAZ, GRAP2, GSDME, GSK3B, GSS, GSTM3, HDAC4, HIF1A, HOMER2, HPGDS, HSP90AA1, HTATIP2, HTR2A, HTT, HYAL3, ID2, IMPDH1, INSIG2, ITPKB, KDM2B, KDM4C, KDM6B, KIF11, KIF16B, KIF20A, KLC3, KLHL20, KRT1, LARGE2, LONP2, LRRC39, MACROH2A1, MAML1, MAP4K1, MAPK3, MARK2, MEF2C, MEN1, METTL2B, MFF, MGST2, MMAB, MRPL3, MUL1, MUSK, MYO18B, NAA40, NABP2, NCKAP1L, NEURL1, NLGN1, NR3C2, NRG1, NRGN, NRP2, NRXN1, NUCKS1, NUP160, OPRD1, OSBPL10, OVOL2, OXT, PCSK9, PDAP1, PDCD5, PHACTR2, PHF21A, PHOX2B, PIGK, PIK3C2A, PKD1, PKM, PKP2, PLCB1, PLCL1, PLK2, POLR2B, POPDC1, PPARG, PPIE, PPIF, PPWD1, PRKAR2A, PRKCD, PRKCSH, PRKN, PRMT6, PROX1, PRPF40A, PRPH2, PRRT2, PSEN1, PSMA6, PTGES3, PTPN1, PTPN23, PTPRS, PUM2, PUS7, RANBP1, RANGAP1, RAPGEF1, RASGRP1, REEP1, RETSAT, RHOA, RIGI, RIMS1, RNF125, RP1, RPF1, RPRD1B, SAMD4A, SEC31B, SELENON, SEMA3C, SEMA5A, SERGEF, SFRP2, SIRT1, SLC1A1, SLC22A9, SLC9A3, SLIT1, SMC4, SNAP23, SNX3, SOAT1, SPTBN2, SRI, STAT6, STK24, SYBU, SYNE2, SYT10, SYVN1, TAB2, TAS2R20, TAS2R60, TBR1, TCF4, THBS1, TM7SF3, TNFAIP3, TNN, TOX, TRDMT1, TSFM, UCK1, UGT2A1, UGT8, USP10, VDR, VPS35, VPS35L, VSX1, XRCC3, ZFP36, ZFYVE16

Column: NIHMS1554664-supplement-Sup_DataSet_5.xlsx-GO_MDD-Unnamed_19
Caption: top of the list by performing an incremental enrichment analysis (Methods, see Supplementary Data 4–**5**)  Supplementary Data 5 Gene ontologies of brain disorder risk genes based on cMAGMA
Genes (239): A3GALT2, AARS1, ABCC9, ACTR5, ACVR1B, ADRB2, AGO1, AKT3, ALDH1A3, AMN, AP3B2, APBA1, ARHGEF7, ARL6, ARSB, ATP1B3, ATP2B1, B9D1, BAIAP2, BAX, BBC3, BHMT2, BMP2, BNIP3, BRCA1, BRD8, BRMS1L, C1QBP, CACNG1, CALHM1, CAMKK2, CAMKV, CAMSAP3, CAVIN3, CBL, CCND1, CDA, CDH17, CDK5, CHERP, CHRD, CHRM5, CLCN3, CLN5, CLOCK, CLRN1, CNGA4, CPEB2, CPEB4, CPLX2, CRAT, CRYM, CSF3, CSNK1D, CTNNA2, DAG1, DCDC2, DCUN1D1, DDX1, DEK, DHX58, DVL3, DYNLL1, ECT2, EDEM1, EEF1E1, EIF2AK2, EIF3L, ELMO1, ELOF1, ELOVL3, EPHB2, ERLIN2, ESPNL, ETS1, EXOC4, FAM162A, FBL, FGF21, FGF8, FGFR1, FIG4, FKBP7, FLT4, FOXN4, FOXO3, FOXP2, GIGYF2, GINS1, GLS, GNAT2, GRID2, GRIK5, GSTM4, GSTP1, GTF2F1, HBEGF, HDAC4, HOXD10, HPN, HTR1D, HYAL1, IMPDH1, INHA, KAT2B, KDM2B, KDM3A, KIF16B, KIF20B, KIF26A, KIF2A, KLHL20, KLHL42, KMT2A, KRAS, LETMD1, LRP6, LRRTM2, LYPD6, MAGI2, MAPK3, MAPK8IP2, MCPH1, MED1, MGST3, MKKS, MRPL19, MST1, MTA2, MYBPC3, MZF1, NAT10, NDFIP2, NDUFS1, NEK7, NFE2L1, NFYC, NKTR, NLGN1, NME3, NME5, NR4A2, NSUN4, NUP93, OBSL1, OPRD1, PABPC4, PACRG, PARP9, PCM1, PCNA, PCNP, PDCD5, PDIA5, PDXK, PHF13, PHLPP1, PIK3CD, PITPNC1, PKD2L2, PKIG, PPIB, PPP1R12B, PPP2R5D, PROX1, PSD4, PSMD3, PTGES3, PTPMT1, PTPN1, PTPRJ, PTPRM, RAB29, RANGAP1, RAPGEF2, RBM15, RBM24, RERE, RETSAT, RGS9, RIPK2, RNF125, RNF4, RNH1, RORA, RPL11, RPL18A, RTN2, SALL1, SAR1A, SCAP, SEMA5B, SH3BP1, SH3GL2, SH3PXD2A, SIRT1, SLC1A1, SLC4A9, SLC7A7, SLC8A1, SLC9C2, SLURP1, SMAP1, SMARCA2, SMARCE1, SNCA, SPACA3, STAB1, STAT1, STRADB, STXBP5, STXBP6, SUFU, SUPT20H, SVIP, SYT7, TAF1C, TAL1, TAS2R30, TCERG1, THRAP3, THY1, TOR1AIP1, TP63, TRAK2, TRIM32, TRMT61A, TRPC7, TUT1, UGT1A6, UGT1A7, UGT2B11, UGT8, UNC13D, UTRN, VAMP3, XPO7, YBX1, ZNF365
